Paper: PMC7087181
Gene lists read by software from the paper's tables and supplementary files (Rummagene). Names were converted to human gene symbols, whatever the organism studied; row order is not kept.

Column: 705_2016_Article_2855.nxml--Protein
Caption: also expresses seven nonstructural proteins derived from the carboxyl terminal sequence of the polyprotein, NS**1**  Structural and nonstructural proteins of dengue virusCprM/MENS1NS2NS3NS4NS5
Genes (5): KRAS LZTR1 PTPN11 RAF1 SOS1
